Gene lists read by software from the paper's tables and supplementary files (Rummagene). Names were converted to human gene symbols, whatever the organism studied; row order is not kept.

Genes (2392): A2ML1, A4GALT, AAK1, ABAT, ABCA1, ABCA2, ABCB4, ABCC4, ABCC5, ABCD4, ABCF1, ABCG1, ABHD17A, ABHD17B, ABI2, ABLIM2, ABLIM3, ABR, ACACB, ACAD8, ACADM, ACAN, ACAP1, ACD, ACKR1, ACOT11, ACOT12, ACOT2, ACOT4, ACOT7, ACOT9, ACOX2, ACOX3, ACP1, ACSBG1, ACSF2, ACSL4, ACTG1, ACTG2, ACTN1, ACTR2, ACTR3, ACTR3B, ACTR5, ACVR2A, ADAM11, ADAM19, ADAM8, ADAM9, ADAMTS2, ADAMTS6, ADAMTS8, ADARB1, ADAT2, ADD3, ADGRA3, ADGRB1, ADGRB2, ADGRD1, ADGRG1, ADGRG5, ADGRG6, ADGRL2, ADH5, ADIPOR2, ADM, ADORA1, ADPGK, ADRB2, ADSS1, AEBP1, AEBP2, AFDN, AFF2, AGAP9, AGFG1, AGL, AGPAT4, AGTRAP, AHCYL1, AHCYL2, AHDC1, AHNAK, AHR, AIDA, AIG1, AK1, AK2, AK9, AKAP11, AKAP13, AKAP9, AKNA, AKR1A1, ALDH3B2, ALDH5A1, ALG14, ALPK3, ALS2, AMD1, AMHR2, AMOT, AMPH, ANAPC13, ANGEL2, ANGPTL4, ANK2, ANK3, ANKEF1, ANKH, ANKHD1, ANKRD10, ANKRD12, ANKRD17, ANKRD24, ANKRD28, ANKRD33B, ANKRD44, ANKZF1, ANO10, ANO6, ANPEP, ANTXR1, ANXA1, ANXA5, ANXA6, ANXA7, AOPEP, AP1G2, AP1S2, AP1S3, AP2B1, AP3M1, AP3S1, AP4B1, APBA1, APBB2, APBB3, APIP, APLP2, APOBEC3B, APOC1, APPBP2, APPL2, APTX, AQP3, AR, ARAP1, ARAP2, ARAP3, ARB2A, ARFGAP1, ARFGEF1, ARFGEF2, ARFGEF3, ARGLU1, ARHGAP10, ARHGAP25, ARHGAP4, ARHGAP45, ARHGEF10, ARHGEF11, ARHGEF12, ARHGEF16, ARHGEF17, ARHGEF19, ARHGEF3, ARHGEF5, ARHGEF7, ARID1A, ARID3A, ARL17A, ARL4A, ARL4C, ARMC10, ARMCX3, ARMH4, ARSG, ART5, ASB16, ASGR1, ASH1L, ASH2L, ASPH, ASPSCR1, ASTN2, ASXL1, ATAD1, ATAT1, ATF2, ATF6, ATF7IP, ATG13, ATG2B, ATOSB, ATP11C, ATP1A1, ATP1B3, ATP2A1, ATP2A2, ATP2C1, ATP5F1A, ATP5F1C, ATP5IF1, ATP5MC2, ATP5MJ, ATP5PB, ATP6V0A4, ATP8A2, ATP8B3, ATRNL1, ATXN2L, ATXN3, ATXN7, AURKC, AUTS2, AVIL, AVL9, AXIN2, AZIN2, B3GALNT1, B3GAT1, BABAM1, BACE1, BACH2, BAIAP2, BAIAP2L2, BANF2, BANK1, BARX2, BAX, BBS5, BBS9, BCAS3, BCAS4, BCAT1, BCKDHB, BCL11A, BCL2L12, BDH2, BDNF, BEND5, BEST4, BFSP1, BICD1, BID, BIRC6, BLOC1S5, BLTP1, BLZF1, BMP1, BMP2K, BNC2, BNIP3L, BRCA1, BRD9, BTBD9, BTF3L4, BTG2, BUD31, C11orf24, C14orf93, C1D, C1QTNF3, C1QTNF6, C1orf198, C1orf21, C2CD2L, C2CD5, C3orf52, C4orf36, C5, C5orf24, C6orf141, C6orf89, C8orf34, C9orf85, CA13, CABP1, CACNA1G, CACNA2D3, CACNG7, CACYBP, CADM1, CADM3, CADPS, CALCOCO1, CALD1, CALU, CAMK2A, CAMK2B, CAMTA2, CAPZA1, CAPZB, CARD11, CARF, CARS1, CASK, CASP10, CASP3, CASP7, CASZ1, CAV1, CBLB, CBLC, CBR4, CBX4, CBX6, CCDC183, CCDC186, CCDC24, CCDC30, CCDC62, CCDC77, CCDC81, CCDC88A, CCDC88C, CCDC97, CCM2L, CCN4, CCNB1, CCNB1IP1, CCNC, CCND2, CCNE1, CCNF, CCNG2, CCNH, CCNI, CCNL1, CCNT2, CCNY, CCSER1, CCSER2, CCT2, CCT3, CCT5, CCT8, CD300C, CD34, CD38, CD40, CD44, CD46, CD47, CD6, CD9, CD93, CD99, CD99L2, CDC25C, CDC42, CDC42BPA, CDC42BPG, CDC42EP3, CDCA3, CDH10, CDH2, CDH6, CDK13, CDK14, CDK19, CDK5RAP1, CDKN2A, CDKN2C, CDYL, CEBPD, CELF1, CELF2, CELF3, CELSR3, CEMIP, CEMIP2, CENPL, CENPP, CEP135, CEP162, CEP164, CEP350, CEP57L1, CEP76, CEP89, CEP97, CERS5, CERT1, CES2, CFAP251, CFAP298, CFAP43, CFAP91, CGREF1, CHAF1A, CHAF1B, CHAT, CHCHD3, CHD3, CHD9, CHEK1, CHGA, CHL1, CHRFAM7A, CHST6, CHTF18, CHTOP, CHUK, CIAO1, CILP, CIRBP, CKS1B, CLASP2, CLCC1, CLCNKA, CLDND1, CLIP1, CLIP3, CLK1, CLK4, CLTA, CLTC, CMTM4, CMTM8, CNDP2, CNGB1, CNIH4, CNKSR1, CNKSR2, CNNM2, CNNM4, CNOT2, CNTLN, CNTN4, CNTNAP2, CNTNAP3, CNTRL, COA1, COL11A1, COL11A2, COL14A1, COL16A1, COL17A1, COL18A1, COL19A1, COL25A1, COL27A1, COL2A1, COL4A2, COL4A5, COL5A3, COL6A3, COL7A1, COLEC12, COP1, COPS7B, COQ4, COQ5, COQ8A, COX20, COX7A2, COX7A2L, CPA4, CPAMD8, CPE, CPEB2, CPLANE1, CPLX3, CPNE7, CPNE9, CPSF1, CPT1C, CPXM2, CRACR2B, CREB1, CREB3L1, CREB5, CREBBP, CREM, CRHR1, CRLS1, CRTAP, CRTC3, CSAD, CSDC2, CSDE1, CSF1, CSMD1, CSNK1A1, CSNK1D, CSNK2B, CSRNP3, CST3, CSTF1, CTBP2, CTBS, CTF1, CTIF, CTNNA1, CTNNA2, CTNNB1, CTNND2, CTSA, CTSB, CTSH, CTTN, CTTNBP2NL, CUBN, CUL9, CUTA, CWC15, CWC27, CXADR, CXCR2, CXCR4, CYB5A, CYB5R1, CYFIP2, CYP7B1, CYRIB, CYTL1, DAAM1, DAAM2, DAB1, DACT3, DAP, DAPK2, DAPK3, DAZAP1, DBNL, DCAF12L1, DCAF13, DCAF8, DCBLD2, DCHS1, DCLK1, DCTN3, DDAH1, DDC, DDX18, DDX24, DDX27, DDX31, DDX41, DDX46, DDX47, DDX5, DDX55, DENND1C, DENND4A, DENR, DEPDC1, DEPDC5, DFFA, DGKD, DGKH, DGLUCY, DHODH, DHRS9, DHX58, DIAPH2, DIDO1, DIO2, DIS3, DISP1, DKK3, DLC1, DLG2, DLG3, DMKN, DMPK, DMTF1, DMXL2, DNAAF1, DNAH11, DNAJC12, DNM1L, DNM3, DNMT3A, DNPEP, DNTTIP2, DOCK3, DOCK4, DPF2, DPH1, DPH6, DPY19L4, DPYD, DRC11, DRC2, DRP2, DSEL, DSP, DST, DTD1, DTNA, DUS1L, DUS2, DYNC1I1, DYNC1I2, DYRK1A, DZIP1, DZIP1L, DZIP3, E2F3, E2F8, E4F1, EBNA1BP2, ECE2, EDEM2, EDN3, EDNRB, EEF1B2, EFCAB11, EFHC1, EFNB1, EFNB3, EGFL7, EGR1, EHD2, EHD3, EIF3E, EIF3F, EIF3L, EIF4A1, EIF4G2, EIF4G3, ELAC2, ELAVL1, ELAVL2, ELAVL3, ELMO1, ELOVL6, ELP5, EMG1, EMILIN1, EMILIN2, EML2, EML4, ENAH, ENDOD1, ENPEP, ENSA, ENTREP1, EOMES, EPB41, EPB41L1, EPB41L2, EPB41L3, EPB41L5, EPC1, EPG5, EPHA5, EPHB1, EPHB3, EPS15, EPS8L1, ERAL1, ERBB3, ERC1, ERCC1, ERCC2, ERCC5, ERGIC2, ERP44, ESD, ESYT3, ETF1, ETS1, ETV4, EVI5L, EVL, EWSR1, EXO1, EXOC1, EXOC3, EXOSC10, EXOSC7, EXT1, EXTL1, EYA3, EZH2, EZR, FAABTP, FAIM, FAM111A, FAM120AOS, FAM120B, FAM124A, FAM13A, FAM13B, FAM162A, FAM184A, FAM193A, FAM221A, FAM227B, FAM228B, FAM3A, FAM47E, FAM89B, FAM8A1, FANCG, FANK1, FARSB, FAXC, FBF1, FBN2, FBRS, FBXL13, FBXL17, FBXL2, FBXL22, FBXL5, FBXL7, FBXO11, FBXO22, FBXO25, FBXO5, FBXO9, FBXW8, FCAMR, FCGRT, FCHO1, FDXR, FERMT2, FETUB, FGF18, FGFR1, FHIP1A, FHIP2B, FHL1, FIP1L1, FKBP5, FLI1, FLNB, FLT1, FMNL2, FMNL3, FN1, FNBP1L, FNDC1, FNDC3B, FNDC5, FOCAD, FOSL1, FOSL2, FOXA3, FOXJ3, FOXK1, FOXP2, FOXP4, FOXRED1, FRMD5, FRMD6, FRMPD2, FRY, FSTL3, FSTL4, FUBP1, FXYD6, FYN, FYRD1, FZD1, FZD10, G0S2, G2E3, GAB1, GABBR1, GABPB1, GABRA5, GABRB2, GADD45B, GAL3ST1, GALC, GALNT10, GALNT13, GALNT7, GARNL3, GAS1, GAS7, GATAD2A, GBA2, GCNT2, GCNT4, GEMIN2, GFI1B, GFPT1, GGT1, GHITM, GIMAP6, GIT2, GJB7, GLIPR2, GLOD4, GLS, GNA11, GNAL, GNAO1, GNAS, GNE, GNG5, GNPDA2, GOLGA1, GOLGA2, GOLGA4, GOLGA6D, GOLGA8B, GOLGA8O, GOLGA8Q, GOLIM4, GOPC, GORAB, GOSR2, GP2, GPATCH2, GPATCH2L, GPD1L, GPHN, GPM6A, GPNMB, GPR135, GPR85, GPRASP3, GPRC5B, GPS2, GRB10, GRB14, GRID1, GRK4, GRK5, GRM2, GRM3, GRPEL2, GRWD1, GSDMD, GSE1, GSN, GSTP1, GTF3C2, GUK1, GYG2, H2AC6, H2AZ2, H2BC21, H2BC5, H3-3B, HACD1, HACD3, HAMP, HAND1, HAUS2, HBP1, HBS1L, HCK, HCRTR2, HDAC5, HDAC9, HDLBP, HEATR1, HECTD1, HECTD4, HERC2, HERC3, HERC4, HEXIM1, HEXIM2, HEY1, HGF, HHATL, HHEX, HHIPL1, HHLA1, HIC2, HINT1, HLX, HM13, HMBOX1, HMCN2, HMGA2, HMGB1, HMGB3, HMGN1, HMGXB4, HNF4G, HNRNPA1, HNRNPA2B1, HNRNPA3, HNRNPDL, HNRNPH1, HNRNPH3, HNRNPK, HNRNPL, HNRNPLL, HNRNPU, HOOK1, HOXD3, HOXD4, HOXD9, HP1BP3, HPN, HPS4, HPSE, HRH2, HROB, HS2ST1, HSD11B1, HSD17B2, HSD17B4, HSP90AA1, HSPA8, HSPB1, HSPBAP1, HSPE1, HSPG2, HSPH1, HTATSF1, HTR4, HTRA1, HVCN1, IBTK, ICAM3, ICOSLG, IDI1, IDS, IER3, IER5L, IFI16, IFNGR2, IFT27, IFT80, IFT88, IGDCC4, IGF1, IGSF1, IKBIP, IL12RB2, IL13RA1, IL17RB, IL1RAPL1, IL32, IL9R, IMP3, IMPG2, ING3, INHA, INHBB, INO80, INO80B, INO80C, INPP4A, INPP5D, INPP5F, INPP5J, INSIG2, INTS11, INTS6, INTS8, IPO4, IPO9, IQCE, IREB2, IRF9, IRX2, IRX5, ITFG1, ITGA2B, ITGA4, ITGA7, ITGA9, ITGAE, ITGAX, ITGB1, ITGB3BP, ITIH5, ITPR3, ITSN1, ITSN2, IVNS1ABP, JADE1, JADE2, JAK3, JAKMIP2, JAM2, JMJD1C, KALRN, KANK1, KANK2, KANK4, KANSL3, KATNAL1, KATNBL1, KAZALD1, KCMF1, KCNA4, KCND1, KCNH2, KCNIP4, KCNJ2, KCNJ8, KCNK1, KCNK17, KCNMB1, KCNN1, KCNQ2, KCNQ5, KCTD12, KDM3A, KDM3B, KDM4B, KDM4C, KDM5B, KDM5C, KHDRBS1, KHDRBS2, KHDRBS3, KHK, KIAA1217, KICS2, KIDINS220, KIF13A, KIF16B, KIF17, KIF18A, KIF1B, KIF21A, KIF22, KIF23, KIF2A, KIF2C, KIF4A, KIF6, KIFC3, KIN, KIRREL1, KLC2, KLF12, KLF6, KLHDC2, KLHDC4, KLHL13, KLHL29, KLHL5, KLHL7, KLK5, KMT2C, KMT5B, KNL1, KNTC1, KPNA1, KRABD4, KRT20, KRT4, KRT6A, KRTCAP3, KSR2, KTN1, KXD1, KYAT3, L2HGDH, L3MBTL4, LAMA1, LAMA3, LAMA4, LAMB1, LANCL2, LARP1B, LAS1L, LBHD1, LBR, LCAT, LCORL, LDAF1, LDB2, LDHA, LDHD, LENG8, LGALS3, LGALS8, LHX4, LIG1, LIG3, LIMK2, LINS1, LIX1, LMCD1, LMNA, LMNB1, LMO2, LMOD1, LNX1, LONP1, LOXL1, LPAR1, LPCAT1, LPIN1, LPP, LRCH1, LRCH3, LRP10, LRP1B, LRP8, LRRC23, LRRC27, LRRC3, LRRC3B, LRRC49, LRRC7, LRRC8B, LRRFIP1, LRRFIP2, LRRN4, LRRTM4, LSM4, LSM6, LTBP1, LTBP3, LTF, LUC7L, LUC7L3, LURAP1L, LZTS1, MAB21L2, MACF1, MACROH2A1, MADD, MAFB, MAGED1, MAGED2, MAGI1, MAL, MAMDC2, MAML2, MAN1A2, MAN1C1, MAN2A1, MAN2B2, MANEAL, MAOB, MAP3K12, MAP3K14, MAP3K7CL, MAP4, MAP4K1, MAP6, MAP7D2, MAPK1, MAPK13, MAPK8, MAPKAP1, MAPKAPK3, MAPRE3, MAPT, MARCHF6, MARCHF7, MARK3, MARVELD1, MAST2, MAST4, MATN2, MATR3, MBD1, MBD2, MBD5, MCC, MCF2L2, MCM10, MCM3, MCPH1, MCTP2, MDFIC, MDK, MEAF6, MED23, MED8, MEDAG, MEGF10, MEST, METTL15, METTL16, METTL17, METTL21A, METTL8, MFF, MFHAS1, MFSD11, MGAT4C, MGME1, MICAL1, MID1, MID2, MIMS2, MINDY1, MINDY3, MINK1, MIS18BP1, MKLN1, MLC1, MLF1, MLKL, MLLT10, MLPH, MMAB, MMD2, MME, MMP24, MMP25, MMS19, MNAT1, MOAP1, MOB3B, MOCS1, MOK, MORF4L2, MOV10, MOV10L1, MPC1, MPDU1, MPDZ, MPP3, MPP4, MPP7, MPZL1, MPZL2, MRGPRF, MROH7, MROH8, MRPL19, MRPL2, MRPL32, MRPL37, MRPL43, MRPS22, MRPS25, MRPS5, MSH2, MSRB2, MST1, MSX2, MTA1, MTA2, MTAP, MTCL1, MTDH, MTFR1L, MTHFD1L, MTHFR, MTIF3, MTOR, MTRF1, MTURN, MUC3A, MUC4, MUTYH, MVB12B, MVD, MXI1, MXRA7, MXRA8, MYCT1, MYEF2, MYH11, MYH13, MYL12A, MYL6, MYLK, MYO10, MYO18A, MYO3B, MYO5C, MYO7A, MYO9A, MYOF, MYOZ3, MYT1L, MZF1, N4BP2, NAA16, NAA25, NAALADL1, NAALADL2, NACA, NALF2, NAMPT, NANOS1, NAP1L1, NAP1L4, NASP, NAV1, NAV2, NBEA, NBPF1, NBPF3, NCAN, NCAPG, NCAPH, NCAPH2, NCLN, NCOA5, NCOA6, NCOR2, NDC1, NDEL1, NDFIP2, NDRG1, NDUFA3, NDUFA6, NECTIN3, NEDD4, NEDD4L, NEDD9, NEGR1, NEK10, NEK11, NELFCD, NET1, NEU4, NEURL2, NF1, NFAT5, NFATC2, NFIC, NFKBIZ, NFX1, NFYA, NFYB, NIBAN1, NIN, NIPBL, NIPSNAP2, NKD1, NLE1, NLGN1, NLRC4, NLRC5, NLRP12, NLRP7, NMRAL1, NNMT, NOC3L, NOCT, NOD1, NOD2, NOL10, NOL3, NOL4L, NOP16, NOP2, NOS2, NOSTRIN, NPAS2, NPHP3, NPIPA5, NPIPB13, NPTN, NQO2, NR2F1, NR3C1, NR3C2, NRBP2, NRDC, NRF1, NRG1, NRK, NRP1, NRP2, NRXN1, NSD2, NSFL1C, NSL1, NSMCE4A, NT5E, NTM, NUAK2, NUDCD2, NUDT1, NUDT4, NUDT5, NUMA1, NUMB, NUP210, NUP214, NUP43, NUP54, NUP58, NUP98, NUTF2, NXF1, NXT2, OAS3, OAT, OBSCN, OBSL1, ODAD3, ODF2, OGA, OGDH, OIT3, OLFM1, OPA3, ORC6, ORMDL1, OSBP2, OSBPL10, OSBPL1A, OSBPL6, OSBPL8, OSBPL9, OSR2, OTOA, OTOF, OTUD6B, OTULINL, OVOL1, OVOL2, OXCT2, OXR1, P2RX1, P3H1, P4HA1, P4HA2, PAAF1, PABIR3, PABPN1, PACS1, PACSIN2, PADI3, PALS2, PAN2, PAN3, PANK1, PANK2, PAPPA, PAPPA2, PAQR3, PAQR5, PAQR6, PARD3B, PARD6A, PARK7, PARP1, PARS2, PASK, PATJ, PAX3, PCBP2, PCBP4, PCCA, PCCB, PCDHGA2, PCID2, PCM1, PCMT1, PCNX1, PCNX2, PCP4, PCSK2, PCSK7, PDCD2L, PDCD4, PDE10A, PDE2A, PDE4B, PDE5A, PDE7A, PDE8A, PDE8B, PDK2, PDK4, PDLIM4, PDLIM7, PDPK1, PDS5A, PDS5B, PDZD2, PDZD9, PDZK1, PELI1, PENK, PEX5, PFDN6, PFKFB3, PFKFB4, PFKM, PFKP, PGAM2, PGAP2, PGM3, PGRMC2, PHACTR3, PHC2, PHF10, PHF12, PHF19, PHF20, PHF20L1, PHF7, PI15, PI4KB, PICALM, PIGF, PIGG, PIGK, PIGN, PIK3R3, PIM1, PIP5KL1, PITPNB, PITPNC1, PITRM1, PKIA, PKIB, PKM, PKN2, PKN3, PKNOX2, PLA2G4C, PLA2R1, PLAT, PLCB1, PLCB3, PLCXD1, PLD2, PLEC, PLEKHA5, PLEKHA6, PLEKHA7, PLEKHB1, PLEKHG4B, PLEKHG6, PLK4, PLOD2, PLPPR2, PLS3, PLSCR4, PLXNA2, PLXNC1, PLXND1, PM20D1, PMEPA1, PML, PMPCB, PMS1, PMS2, PNKD, PNO1, PNPLA6, POC1A, POC1B, POFUT3, POLD1, POLD4, POLE, POLK, POLM, POLQ, POLR1B, POLR1C, POLR1E, POLR3E, POLR3F, POLR3K, POMGNT1, POMP, POTEA, POU3F1, POU3F2, PPFIA4, PPFIBP2, PPIA, PPIP5K1, PPIP5K2, PPL, PPM1B, PPM1N, PPP1R12A, PPP1R16B, PPP1R1B, PPP1R1C, PPP2R1B, PPP2R2B, PPP2R2C, PPP2R3A, PPP2R5E, PPP3CB, PPP3CC, PPP4R4, PPP6R2, PRB3, PRDM16, PRDM2, PRDM5, PRELID2, PREPL, PRICKLE1, PRKAA1, PRKACB, PRKAR1A, PRKCE, PRKCI, PRKD2, PRLR, PRMT1, PRND, PROKR1, PRORP, PRPF4, PRPF40A, PRR14, PRR14L, PRR3, PRR5, PRSS12, PRUNE2, PRXL2A, PSIP1, PSMA1, PSMA4, PSMA7, PSMB2, PSMB4, PSMC5, PSMC6, PSMD11, PSMD6, PSMD8, PSME4, PSPH, PSTK, PTBP1, PTCD3, PTER, PTGES3L-AARSD1, PTGFR, PTGFRN, PTGR1, PTH1R, PTK2, PTK2B, PTPA, PTPN5, PTPRD, PTPRE, PTPRG, PTPRK, PTPRO, PTPRT, PTTG1, PWWP3A, PXK, PXMP2, PYGM, PYM1, PYROXD2, QKI, QRSL1, QSOX1, R3HCC1L, R3HDM1, R3HDM2, RAB11FIP5, RAB1A, RAB24, RAB26, RAB27A, RAB33A, RAB37, RAB3C, RAB3GAP2, RAB3IP, RAB40A, RAB40B, RAB4A, RAB5A, RAB6B, RAB9B, RABGGTB, RAC1, RAD1, RAD52, RAD54L, RAD54L2, RAI1, RAI14, RALA, RALBP1, RALGAPA1, RANGAP1, RAPGEF1, RAPGEF5, RASAL1, RASGRP1, RASSF7, RBBP6, RBCK1, RBFA, RBFOX1, RBFOX2, RBFOX3, RBM15, RBM23, RBM26, RBM33, RBM39, RBMS1, RBMX, RBP1, RBPMS, RCBTB1, RDH12, REC8, RECK, RECQL5, REPS1, RERE, RET, RETREG2, REV1, REXO5, RFC5, RFTN1, RFX3, RGMA, RGPD4, RGS5, RGS6, RHBDD1, RHBDF2, RHOBTB1, RHOBTB2, RHOQ, RIDA, RIF1, RIMBP2, RIMKLB, RIMS1, RIMS2, RIPK2, RIPOR2, RMI1, RMND5B, RNF123, RNF146, RNF185, RNF217, RNF220, RNF34, ROBO1, ROBO3, ROCK2, ROR1, ROR2, RORB, RPAP1, RPL27, RPL34, RPL37, RPL6, RPL9, RPN2, RPP30, RPP40, RPRD1A, RPS15A, RPS23, RPS24, RPS25, RPS4X, RPS6, RPS6KA1, RPS6KA3, RRAGB, RSL1D1, RSPH10B, RSPH3, RSRC2, RTKN2, RTL8C, RTN1, RTN3, RTN4, RTN4IP1, RUFY2, RUFY3, RUNX1T1, RUNX2, RUSC1, RUSC2, RUVBL2, RYR1, RYR3, S100A16, S100PBP, SAMD4A, SANBR, SAP18, SARM1, SART3, SAT1, SAXO6, SCAF11, SCAPER, SCCPDH, SCLT1, SCLY, SCMH1, SCN2B, SCN3A, SCN4A, SCN5A, SCNN1G, SCRN3, SCUBE3, SDCCAG8, SEC16B, SEC23IP, SEC31A, SEC31B, SELENOH, SELENOM, SELENOV, SEMA3B, SEMA3D, SEMA4A, SEMA6B, SEMA6D, SENP2, SEPTIN11, SEPTIN6, SEPTIN7, SERTAD2, SERTAD4, SET, SETBP1, SETD7, SF3B1, SFMBT1, SFN, SFPQ, SFXN3, SGIP1, SGK1, SGPP2, SH2B2, SH2D2A, SH2D3A, SH2D4A, SH3BP5L, SH3GLB1, SH3PXD2A, SH3RF2, SH3TC2, SH3YL1, SHANK1, SHANK2, SHB, SHD, SHMT1, SHMT2, SHPRH, SHROOM3, SHTN1, SIAH1, SIAH2, SIDT2, SIGIRR, SIK3, SIMC1, SIPA1L1, SIRPA, SIRT2, SKAP2, SKIC8, SKIL, SLC11A2, SLC12A2, SLC13A5, SLC15A1, SLC16A10, SLC17A7, SLC17A9, SLC19A3, SLC1A3, SLC1A4, SLC1A6, SLC20A2, SLC22A13, SLC25A17, SLC25A19, SLC25A22, SLC25A28, SLC25A3, SLC25A35, SLC25A47, SLC27A3, SLC27A6, SLC29A1, SLC29A3, SLC30A6, SLC30A7, SLC35B2, SLC35D1, SLC38A6, SLC38A8, SLC39A14, SLC39A4, SLC39A7, SLC3A2, SLC43A3, SLC44A2, SLC47A1, SLC4A3, SLC4A5, SLC4A7, SLC5A10, SLC5A6, SLC6A13, SLC6A15, SLC6A2, SLC6A4, SLC75A1, SLC7A1, SLC7A2, SLC8A3, SLC9A1, SLCO4A1, SLCO4C1, SLF2, SLIT1, SLITRK4, SLK, SLMAP, SMAP1, SMARCA2, SMARCA4, SMARCC2, SMARCD2, SMDT1, SMIM11, SMIM8, SMPD1, SMPD4, SMYD4, SNAP29, SNAPC1, SNAPC3, SNCAIP, SNRNP200, SNRNP70, SNRPA1, SNRPN, SNX10, SNX13, SNX14, SNX24, SOCS2, SOCS3, SOCS5, SOCS6, SON, SORBS1, SOX10, SOX13, SOX21, SOX5, SOX8, SOX9, SP8, SPARC, SPATA20, SPATA6L, SPATS2, SPATS2L, SPECC1, SPEF2, SPG7, SPICE1, SPN, SPOCK3, SPOP, SPOPL, SPOUT1, SPTBN1, SPTLC3, SREK1, SRF, SRGAP3, SRP68, SRPK2, SRPX, SRRM3, SRSF10, SRSF11, SRSF3, SRSF4, SRSF7, SSB, SSBP2, SSBP3, SSC4D, SSH1, SSH2, SSPN, SSRP1, SSTR1, SSX3, ST3GAL3, ST3GAL4, ST6GAL2, ST7, ST7L, ST8SIA2, STAR, STARD4, STAU1, STK24, STK26, STK32C, STK33, STK38L, STOML2, STON2, STPG1, STX12, STX17, STX1A, STX2, STX3, STXBP2, STXBP5, SUGCT, SUMF1, SUN2, SUPT20H, SUSD2, SUSD4, SV2A, SV2B, SWAP70, SYDE1, SYNE2, SYNGAP1, SYNJ1, SYNJ2, SYNM, SYS1, SYT1, SYT15, SYT17, SYTL2, SYTL4, SZT2, TACC2, TAF1D, TAF5, TALDO1, TANC2, TAOK3, TATDN2, TAX1BP3, TBC1D1, TBC1D8B, TBC1D9B, TBCK, TBPL1, TBX4, TCAF2, TCEA1, TCEA2, TCEAL9, TCF25, TCF3, TCF4, TCF7L1, TCOF1, TCTA, TDP1, TEAD3, TECR, TEDC2, TEF, TENM4, TENT5A, TENT5C, TEP1, TERF2IP, TERT, TESK2, TEX10, TFAP2A, TFAP2B, TFCP2, TFEB, TFG, TG, TGFA, TGFB1I1, TGFBR2, TGFBR3, TGIF1, THBS2, THNSL2, THOC1, THOC6, THUMPD2, TIAL1, TIAM1, TIMCC, TIMM17B, TIMP1, TIMP4, TJAP1, TJP1, TK2, TLE3, TLE4, TLE5, TLK2, TLL1, TLR4, TMBIM6, TMC5, TMCC2, TMED5, TMEM106C, TMEM119, TMEM135, TMEM161B, TMEM175, TMEM177, TMEM204, TMEM232, TMEM255A, TMEM37, TMEM39B, TMEM40, TMEM45A, TMEM59, TMEM79, TMX4, TNFAIP2, TNFRSF10C, TNFRSF21, TNFSF13, TNIK, TNIP1, TNK1, TNNT1, TNPO2, TNRC18, TNRC6A, TNS2, TNS3, TNS4, TNXB, TOM1L1, TOMM40, TONSL, TOP1MT, TOP6BL, TP53INP1, TP53INP2, TPD52, TPD52L1, TPM1, TPM2, TPM3, TPST2, TPX2, TRA2A, TRA2B, TRAF2, TRAF3IP2, TRAK1, TRAM1, TREX1, TRH, TRIAP1, TRIB3, TRIM14, TRIM2, TRIM29, TRIM33, TRIM44, TRIM52, TRIM54, TRIM6, TRIM9, TRIOBP, TRMT1, TRMT2B, TRNT1, TROAP, TRPM3, TRPS1, TSC1, TSC22D2, TSHZ3, TSPAN5, TSPAN9, TSPYL2, TSPYL4, TSSK1B, TSTD2, TTBK2, TTC12, TTC39B, TTF2, TTLL3, TTLL6, TUBA1A, TUBE1, TWIST1, TXK, TXNDC15, TXNDC17, TXNRD2, TYK2, TYRP1, U2AF1, U2AF1L4, UACA, UBA6, UBA7, UBAC2, UBE2C, UBE2E1, UBE2E3, UBE3A, UBE4B, UBN1, UBQLN1, UBR2, UBR4, UBXN4, UCK2, UEVLD, UHRF2, ULK2, UMPS, UNC45A, UNC79, UPF3A, UPK1B, UPRT, UQCR10, UROS, USH2A, USP1, USP10, USP14, USP16, USP25, USP28, USP30, USP47, USP48, USP5, USPL1, UTP25, VAMP2, VAMP8, VAPB, VARS1, VCL, VEGFA, VENTX, VGF, VIL1, VIM, VIPR1, VIPR2, VMA22, VMP1, VPS13B, VPS13C, VPS39, VSIR, VSTM2L, VSTM4, VWA3B, VWA8, VWF, WAC, WASF3, WASHC3, WDFY2, WDR11, WDR13, WDR31, WDR33, WDR41, WDR48, WDR49, WDR55, WDR62, WDR7, WDR70, WDR74, WDR75, WDR77, WFDC1, WIPF3, WNK1, WNK2, WNT11, WRAP53, WRAP73, WTAP, WWC2, WWC3, WWTR1, XKR6, XPA, XPO1, YAF2, YARS2, YBX2, YEATS4, YLPM1, YPEL5, YTHDC1, YY1AP1, ZACN, ZBTB20, ZBTB21, ZBTB47, ZC3H11A, ZC3H14, ZCCHC10, ZCCHC2, ZCCHC24, ZCCHC7, ZCCHC9, ZDHHC11, ZDHHC13, ZDHHC23, ZFAND6, ZFAT, ZFC3H1, ZFP69B, ZFX, ZFYVE16, ZFYVE28, ZIC2, ZIC5, ZMYM1, ZMYM2, ZMYM6, ZMYND8, ZNF106, ZNF133, ZNF135, ZNF148, ZNF174, ZNF180, ZNF195, ZNF202, ZNF207, ZNF232, ZNF24, ZNF268, ZNF274, ZNF296, ZNF329, ZNF331, ZNF394, ZNF398, ZNF428, ZNF44, ZNF449, ZNF451, ZNF467, ZNF506, ZNF532, ZNF567, ZNF573, ZNF581, ZNF586, ZNF614, ZNF638, ZNF655, ZNF680, ZNF691, ZNF703, ZNF707, ZNF780A, ZNF804A, ZNF83, ZNF85, ZNF91, ZNG1C, ZNRF1, ZRANB2, ZSCAN5A, ZWINT
Column: gkq405_SupplementaryDataFile1.txt--Ensembl
Caption: [Supplementary Data]

Paper: PMC2896198 (part 1 of 2)
